Paper: PMC6042255
Source: Rummagene, which extracts columns of genes from supplementary tables. Genes are given as human symbols even where the study used another organism, and not in the table's order.

Column: 13058_2018_Article_1004.nxml--Gene_lesion
Genes (8): ALKBH5 BRIP1 CHEK2 DCLRE1C FBXW7 MLH3 MSH2 PRKDC
